Paper: PMC8549397
Gene lists read by software from the paper's tables and supplementary files (Rummagene). Names were converted to human gene symbols, whatever the organism studied; row order is not kept.

Column: 12943_2021_Article_1423.nxml--Autophagy-related_protein
Caption: this process is associated with an increased risk of cancer development. Haploinsufficiency of the BECN**1**  Autophagy-related proteins in cancerAMPKATG101ATG16L2ATG2B, ATG5, ATG9B, ATG12ATG9ADEPTORFIP200mLST8mTORC1PRAS40RAP1RAPTORTFE3TFEBTSC1/2ULK1V-ATPaseVPS34WIPI3VAMP3GABARAPMAP1LC3A or Bp62/SQSTM1RAB7ESCRTUVRAGBeclin1
Genes (14): DEPTOR ATG101 PIK3C3 TFEB ATG16L2 ULK1 RB1CC1 VAMP3 GABARAP TFE3 ATG9A AKT1S1 UVRAG WDR45B
